Source: Rummagene, which extracts columns of genes from supplementary tables. Genes are given as human symbols even where the study used another organism, and not in the table's order.

Genes (20): ATP10B, CADM3, CDH24, EN2, FBXL17, GPR150, KISS1R, KLF16, LHX1, NDOR1, NEUROG3, PARD6G, RAVER1, RTN3, SOX1, SSU72, THY1, TLX2, TRABD2B, ZNF575
Column: main.nxml--Name
Caption: differentially expressed genes (DEGs), where 933 upregulated and 1253 downregulated DEGs (FDR < 0.05) (**Table 2**)  Top 20 differentially expressed genes identified via meta-analysis in Parkinson’s disorder PBMCs compared to controlsCDH24PARD6GRTN3NEUROG3LHX1TRABD2BSSU72SOX1ATP10BRAVER1KLF16FBXL17KISS1RTHY1GPR150ZNF575NDOR1EN2TLX2CADM3

Genes (2181): AARD, AASDH, ABCA13, ABCB10, ABCB9, ABCD4, ABCG1, ABHD12, ABHD13, ABHD16A, ABHD16B, ABHD5, ABHD8, ABRACL, ACAA1, ACAD10, ACAD8, ACADM, ACADS, ACBD4, ACD, ACHE, ACOX1, ACP1, ACSL3, ACTG1, ACTL6B, ACTR2, ACTR3, ACVR1B, ACVR2B, ADAM10, ADAMTS5, ADAMTS7, ADGRB1, ADGRG3, ADGRL1, ADHFE1, ADNP2, ADO, AFTPH, AGAP3, AGBL3, AGFG2, AGO3, AGO4, AGPAT5, AHCTF1, AHNAK, AHSP, AICDA, AIDA, AIF1L, AIFM1, AK3, AK4, AKAP12, AKR1B1, ALAD, ALAS2, ALDH18A1, ALDH3A2, ALDOA, ALG2, ALG3, ALOX5, ALX1, AMH, AMN, ANKDD1A, ANKLE2, ANKMY2, ANKRD2, ANKRD23, ANKRD46, ANKRD65, ANKS6, ANP32A, ANP32B, ANP32E, ANXA1, ANXA10, ANXA3, ANXA4, AOAH, AOC3, AP2A2, AP2S1, AP3S1, AP3S2, AP4S1, APAF1, APBB1IP, APC2, APOBEC3C, APOBEC3D, APOL1, APOL4, AQP2, AQR, ARAP1, ARF1, ARF4, ARF6, ARFGAP1, ARG1, ARGLU1, ARHGAP1, ARHGAP15, ARHGAP27, ARHGAP33, ARHGEF7, ARID1B, ARID2, ARID4B, ARID5A, ARL14EP, ARL15, ARL4A, ARL5A, ARL6IP5, ARL8B, ARMCX3, ARPC1A, ARPC1B, ARPC4, ARPC5, ART4, ARTN, ASB14, ASPM, ASPSCR1, ASTL, ATAD2, ATAD3C, ATF2, ATF4, ATF6B, ATG12, ATG16L2, ATG2A, ATG3, ATG4B, ATG4D, ATG5, ATL2, ATN1, ATOH7, ATP10B, ATP11A, ATP1A4, ATP1B3, ATP2A2, ATP6AP2, ATP6V0B, ATP6V0E2, ATP6V1A, ATP6V1B2, ATP6V1H, ATP8A1, ATP9B, ATRN, ATXN3, ATXN7L3B, AURKB, AVP, AZI2, AZIN1, AZU1, B3GAT2, B3GNT2, B3GNT7, BAALC, BAG4, BAIAP2, BAK1, BANP, BARD1, BAX, BBC3, BBIP1, BBS4, BCAM, BCAS2, BCCIP, BCL2, BCL7B, BCL9L, BCLAF1, BDP1, BEST1, BEST4, BET1, BHLHE22, BHLHE23, BIRC2, BKGD, BLOC1S5, BLOC1S6, BLZF1, BMP2K, BMP8B, BNIP3L, BOC, BOD1, BOLA3, BORA, BPGM, BPI, BPIFB2, BPNT1, BRD3, BRI3BP, BRMS1L, BTAF1, BTNL8, BUB1, BUB3, C10orf88, C11orf16, C15orf62, C18orf21, C18orf32, C19orf25, C19orf73, C1RL, C1orf56, C1orf74, C20orf144, C21orf58, C2CD4A, C2CD4B, C2CD4C, C2orf69, C3orf38, C6orf62, C8orf34, C9orf72, C9orf85, CA1, CA2, CAAP1, CAB39, CACNA1B, CACNA1C, CACNA1E, CACNA1I, CACNB1, CACNB3, CACNG6, CACNG8, CACTIN, CACUL1, CACYBP, CADM3, CALM2, CALML4, CAMKK2, CAMKV, CAMP, CAMTA2, CAPN2, CAPN6, CAPNS2, CAPZA2, CAPZB, CARD16, CARNMT1, CASKIN1, CASKIN2, CASP7, CASZ1, CAV1, CBLB, CBLL1, CBR1, CBS, CBX1, CBX3, CC2D2B, CCAR1, CCDC112, CCDC120, CCDC137, CCDC166, CCDC186, CCDC25, CCDC57, CCDC59, CCDC74B, CCDC82, CCDC86, CCDC90B, CCDC91, CCL24, CCNB2, CCNC, CCND2, CCNG2, CCNH, CCNJ, CCNL1, CCP110, CCPG1, CCR2, CCR3, CCSAP, CCT2, CCT6A, CD164, CD209, CD3E, CD3G, CD4, CD46, CD48, CD7, CDADC1, CDC20, CDC42EP1, CDC42SE1, CDCA4, CDH22, CDH24, CDK17, CDK5R2, CDKN2D, CDKN3, CDR2L, CEACAM19, CEACAM3, CEACAM6, CEACAM8, CEBPA, CELF4, CELF6, CEND1, CENPB, CENPH, CENPM, CENPW, CEP170B, CEP19, CEP43, CEP44, CEP70, CEP76, CEP83, CERS6, CETN3, CFAP107, CFAP119, CFAP418, CFAP65, CFAP68, CFB, CGGBP1, CHAC1, CHCHD1, CHD1, CHD3, CHERP, CHGA, CHI3L1, CHMP2B, CHMP5, CHN2, CHORDC1, CHRM2, CHRNA4, CHRNA7, CHRNE, CIB2, CIC, CIDEB, CINP, CIRSR, CISD1, CIT, CIZ1, CKB, CKS2, CLASP1, CLC, CLCF1, CLCN2, CLDN3, CLEC16A, CLEC18B, CLEC2B, CLEC4A, CLEC4M, CLEC7A, CLIC2, CLIC3, CLIC4, CLK3, CLP1, CLPB, CLTA, CLUH, CMAS, CMIP, CMPK1, CMTM2, CMTM6, CNEP1R1, CNFN, CNGB1, CNIH1, CNIH2, CNKSR3, CNNM2, CNST, CNTNAP1, CNTNAP2, CNTNAP3, COA4, COG3, COL20A1, COL27A1, COMMD6, COMMD8, COPB1, COPS3, COQ10B, CORO1C, CORO2B, CORO7, COTL1, COX15, COX20, COX6A2, COX6C, COX7A2, COX7B, COX7C, COXFA4, CPEB2, CPEB4, CPLX2, CPN1, CPNE8, CPQ, CPTP, CRACDL, CRBN, CREB3L1, CREB3L4, CREBBP, CRHR1, CRHR2, CRKL, CRNKL1, CRTC1, CRYBB3, CSAD, CSDC2, CSK, CSNK1E, CSNK1G3, CSRP3, CT45A5, CTBP1, CTBP2, CTCFL, CTDSP1, CTNNB1, CTRB2, CTRC, CTSK, CTSO, CTSS, CTSZ, CTU1, CTXN1, CUL1, CUTA, CYB561D1, CYB5R3, CYCS, CYP11B1, CYP2W1, CYP3A43, CYP3A5, CYP4F12, CYP4F2, CYP4F3, CYP51A1, CYSLTR2, D2HGDH, DAB1, DAP3, DAPP1, DAZAP1, DAZAP2, DBF4, DBI, DBP, DBR1, DCAF10, DCAF6, DCP1A, DCP2, DCTN1, DCTN6, DCUN1D1, DDI2, DDX21, DDX28, DDX49, DDX5, DDX55, DEAF1, DEFA3, DEFA4, DENND1C, DENND2C, DENR, DEPDC1B, DFFA, DGKG, DGKQ, DHH, DHRS7B, DHX15, DHX40, DHX8, DIS3, DIS3L, DLD, DLEC1, DLG3, DLG4, DLGAP3, DMAP1, DMWD, DMXL2, DNAJB11, DNAJB14, DNAJB6, DNAJC19, DNAJC2, DNAJC24, DNAJC25, DNAJC6, DOCK11, DOK3, DONSON, DPCD, DPEP3, DPH3, DPH6, DPT, DPY19L3, DPYSL3, DR1, DRAM2, DRD2, DRD4, DSE, DSN1, DSTN, DTWD2, DTX3, DUOXA2, DUSP15, DUSP7, DVL3, DYNC2H1, DYNLL1, DYRK1A, E2F3, E2F4, EAF1, EBAG9, EBF4, EBI3, EBPL, EDARADD, EDC3, EEA1, EEF1A1, EFNA2, EID1, EID2, EIF1B, EIF2AK2, EIF2AK3, EIF2B3, EIF2D, EIF2S1, EIF3E, EIF3H, EIF3M, EIF4A2, EIF4A3, EIF4E, EIF5, EIF5B, ELFN1, ELK3, ELK4, ELL2, EMC6, EMC7, EMCN, EMX1, EN2, ENY2, EOGT, EPB42, EPN1, ERH, ERI1, ERN2, ESPL1, ESRP2, ESYT1, ETNK2, EVI5, EVPL, EVX1, EXOSC2, FAAP20, FABP5, FAM110D, FAM111B, FAM120C, FAM124A, FAM131C, FAM13A, FAM156A, FAM168A, FAM168B, FAM178B, FAM181A, FAM185A, FAM219A, FAM234A, FAM43B, FAM47C, FAM76B, FAM8A1, FARSB, FAS, FASTKD2, FBLIM1, FBN3, FBRSL1, FBXL14, FBXL17, FBXL19, FBXO17, FBXO3, FBXO5, FBXO7, FCGBP, FCGR2A, FCRLB, FDX1, FECH, FEM1C, FER, FES, FGD1, FGD3, FGF3, FGFBP1, FGFR1, FGFR1OP2, FGFR4, FHIP2B, FHIT, FIS1, FKBP10, FKBP14, FKBP3, FKBP7, FLVCR2, FMNL1, FNBP4, FOXB1, FOXC2, FOXD1, FOXD3, FOXE1, FOXQ1, FOXS1, FRA10AC1, FRG1, FRMD1, FRMD4A, FRRS1L, FRY, FSTL3, FUNDC1, FUT4, FUT9, FUZ, FXR1, FZD5, G6PD, GABARAPL2, GABPA, GABRA4, GABRP, GADD45G, GALM, GALNT14, GALNT3, GALR3, GAR1, GATA3, GATC, GCLC, GCLM, GDNF, GEMIN7, GEN1, GFRA4, GGA1, GGCT, GGNBP2, GH2, GHITM, GHRHR, GIN1, GIPR, GJD3, GLIS2, GLO1, GLRX3, GLTPD2, GLUL, GLYR1, GMCL1, GMEB1, GMFB, GMFG, GMNN, GNAI3, GNE, GNG10, GNG4, GNL3, GNPDA2, GOLIM4, GOLM2, GOLPH3, GOT2, GPALPP1, GPAT3, GPATCH1, GPATCH11, GPHB5, GPN3, GPR119, GPR132, GPR150, GPR153, GPR156, GPR161, GPR3, GPR35, GPR78, GPSM3, GRAMD1C, GRAMD4, GRHL1, GRIN1, GRIN2D, GRP, GSE1, GSPT1, GSTO1, GTF2E2, GTF2F2, GTF2H5, GTF3A, GTF3C2, GTF3C6, GUCA1B, GUF1, GYPB, HACD4, HAGH, HAGHL, HAL, HAT1, HAUS3, HBA1, HBA2, HBB, HBD, HBG2, HBM, HBQ1, HCN2, HCN4, HCRT, HDAC1, HEATR5A, HECTD3, HELZ, HELZ2, HEMGN, HERC4, HERC5, HES7, HGS, HGSNAT, HHEX, HIPK1, HK2, HLA-A, HLA-F, HMGB2, HMGB3, HMGCS1, HMGN2, HMMR, HNF1A, HNF1B, HNF4A, HNRNPA1, HNRNPA1L2, HNRNPA2B1, HNRNPA3, HNRNPCL1, HNRNPD, HNRNPDL, HNRNPH3, HNRNPK, HNRNPM, HOXA3, HOXB7, HOXB9, HPRT1, HRK, HS2ST1, HS6ST1, HSCB, HSD11B1L, HSD17B11, HSDL1, HSP90AA1, HSP90B1, HSPA13, HSPA8, HSPA9, HSPB9, HSPE1, HUS1, HUWE1, HYCC2, IAPP, ICE1, ICOSLG, IDH3G, IDI1, IER3IP1, IFI16, IFITM2, IFITM5, IFT43, IFT52, IGBP1, IGF1, IGSF6, IL10RA, IL17RE, IL1RAP, IL4, IL5, IL7, IMPDH1, INAFM1, ING3, INHBC, INO80D, INTS1, INTS7, IPPK, IQGAP3, IQSEC1, IQSEC2, IRAK4, IRF2BP1, IRF2BPL, IRX3, IRX4, ISOC1, ITGB2, ITIH1, ITM2B, ITPA, JADE3, JAG1, JAZF1, JRKL, KAT2B, KATNA1, KBTBD6, KCNA10, KCNK15, KCTD12, KCTD3, KCTD6, KDM3A, KGD4, KHDRBS2, KHDRBS3, KIAA1958, KIDINS220, KIF1C, KIF20B, KIF9, KISS1, KISS1R, KLF14, KLF16, KLHL2, KLHL21, KLHL25, KLHL28, KLHL32, KLHL5, KLK14, KLK3, KLK9, KMT2C, KMT2D, KMT5C, KPNB1, KRABD1, KRABD3, KRI1, KRR1, KRT14, KRT3, KRT31, KRT32, KRT8, KRT81, KRT85, KRT9, KRTAP1-3, KRTAP2-4, KRTAP4-1, KRTAP5-9, KSR1, LACTB, LAMA2, LAMA4, LAMTOR3, LAPTM4A, LARP4B, LARP7, LBX1, LCE1C, LCE1D, LCE3E, LCE5A, LCN2, LDHD, LEPR, LETM1, LGALS1, LGALS7, LHB, LHX1, LIG4, LIMD2, LIN54, LIN7B, LIN7C, LINGO1, LMAN1, LMBRD1, LMBRD2, LMF1, LMNB2, LMOD1, LONRF1, LPAR4, LRIF1, LRP3, LRRC19, LRRC40, LRRC41, LRRC42, LRRC57, LRRFIP1, LRRN2, LSG1, LSM3, LSM5, LSM6, LSM8, LTBP4, LTF, LTN1, LTV1, LUC7L3, LUZP2, LY6G6C, LYL1, LYNX1, LYPD3, LYRM2, LYSET, LYST, MADCAM1, MAFA, MAGEF1, MAGT1, MALSU1, MALT1, MAMSTR, MAN2A1, MAN2C1, MANEA, MAP2K2, MAP2K4, MAP3K12, MAP4K3, MAP6D1, MAPK14, MAPK8IP3, MAPKBP1, MAPRE1, MAST1, MAST3, MAT2B, MATR3, MAU2, MAVS, MAZ, MBD4, MBD6, MBIP, MBOAT1, MBOAT2, MBTD1, MBTPS1, MCM4, MCM9, MCMBP, MDFIC, MDH1, MDH2, MDK, MED15, MED21, MED23, MED30, MEF2D, MEMO1, METAP1, METTL14, METTL23, METTL25, METTL2A, METTL9, MEX3D, MFSD2A, MGRN1, MGST1, MIA3, MIB2, MIER1, MIER2, MIMS1, MINK1, MIS18BP1, MITD1, MLLT1, MLLT3, MLXIPL, MMADHC, MME, MMP15, MMP17, MMRN2, MNDA, MNMIP1, MOAP1, MOB1A, MOB1B, MOB4, MOBP, MOCS2, MOGAT3, MOGS, MON1B, MPEG1, MPLKIP, MPP3, MPZL1, MRGPRD, MRGPRF, MROH8, MRPL1, MRPL16, MRPL19, MRPL3, MRPL44, MRPL47, MRPL48, MRPS23, MRPS26, MRPS28, MRPS35, MRPS5, MRS2, MS4A3, MSMO1, MSX1, MT3, MTA1, MTIF3, MTMR14, MUC1, MUC2, MUC6, MUL1, MUSK, MYB, MYCBP, MYCN, MYEF2, MYH14, MYL12A, MYL12B, MYNN, MYOD1, MYPOP, MYSM1, MZT1, N4BP1, N4BP2, NAA15, NAA20, NAB2, NACA, NACA2, NAE1, NAGK, NAPG, NAT14, NAV1, NBEAL1, NBN, NCBP2, NCEH1, NCF2, NCK1, NCKAP1, NCKAP5L, NCOA2, NCSTN, NDC80, NDFIP1, NDFIP2, NDOR1, NDRG3, NDUFA1, NDUFAF5, NDUFAF6, NDUFB1, NDUFB2, NDUFB5, NDUFC1, NDUFS2, NDUFS6, NDUFS7, NEDD1, NEK4, NEK9, NEMF, NEUROG1, NEUROG3, NF2, NFAM1, NFE2, NFE2L1, NFU1, NGDN, NHERF4, NIP7, NKAIN4, NKD2, NKX1-2, NKX2-3, NKX2-5, NKX2-8, NKX3-1, NMB, NMD3, NMI, NOL8, NOS1, NOVA2, NPAS3, NPBWR1, NPHP4, NPLOC4, NPM1, NPR3, NR1D2, NR2C2, NR5A1, NRAS, NRBF2, NRL, NRN1, NRROS, NRSN2, NRXN3, NSRP1, NSUN3, NUCB2, NUDCD3, NUDT15, NUDT19, NUDT4, NUDT9, NUFIP1, NUMB, NUP214, NUP58, NUP62CL, NUSAP1, NXPH4, NXT2, NYX, OAT, OCRL, OGDH, OGFR, OIP5, OLFML1, OLIG2, OMG, OPA3, OPN3, OR4D2, OR51G1, OR52K2, OR6M1, OR8B8, OSBPL7, OSBPL8, OTUD6B, OTUD7A, OTULIN, OXT, P2RX3, P2RY1, P2RY2, P4HA1, P4HB, PABPC4, PABPN1, PACRGL, PACSIN2, PAGE5, PAIP2, PAIP2B, PAK4, PAPOLG, PAQR3, PARD6G, PARK7, PARP10, PARP11, PARP4, PAWR, PAX4, PAXIP1, PBK, PBRM1, PCBP4, PCED1A, PCGF6, PCMTD1, PCSK1N, PDCD5, PDCD6, PDCD6IP, PDE5A, PDHA1, PDHB, PDIA5, PDK2, PDS5A, PDSS1, PER2, PEX10, PEX12, PEX13, PEX14, PFDN4, PFKFB4, PFKL, PFKP, PGBD4, PGF, PGLYRP1, PGP, PGPEP1, PGS1, PHAF1, PHAX, PHF1, PHF11, PHF20, PHF3, PHF5A, PHOX2A, PHTF1, PI3, PIAS3, PIGH, PIGT, PIGY, PIM1, PIP4K2A, PIP5K1C, PITHD1, PKD2L1, PKN2, PLA2G4D, PLA2G6, PLAC8, PLCB3, PLCH1, PLCZ1, PLEK2, PLEKHA3, PLEKHF2, PLOD2, PLPPR2, PLSCR2, PLXNA2, PM20D2, PMAIP1, PMEL, PML, PNKD, PNN, PNPLA2, PNRC2, POLB, POLE2, POLK, POLR2A, POLR3F, POLR3H, POMGNT2, POMT1, POP5, PORCN, POT1, POU3F1, POU3F2, POU3F3, PPA2, PPCS, PPHLN1, PPIA, PPIB, PPIH, PPIL4, PPIP5K2, PPP1R11, PPP1R12A, PPP1R12B, PPP1R13B, PPP1R3B, PPP1R7, PPP2CA, PPP2R2A, PPP2R3C, PPP3CC, PPP4R2, PPP4R3B, PPP6C, PPP6R1, PPT1, PRB3, PRDM10, PRDM4, PRDX1, PRDX3, PRELID3B, PRIMA1, PRKACA, PRKCB, PRKCH, PRKCI, PRKRA, PRM3, PRMT2IP, PRMT7, PRNP, PROP1, PRPF38A, PRPF4, PRPS2, PRR11, PRR12, PRR14L, PRR15, PRR3, PRR35, PRR36, PRR5, PRR7, PRRC1, PRSS56, PSMA1, PSMA2, PSMA3, PSMA6, PSMB9, PSMC6, PSMD10, PSORS1C2, PSPC1, PSPN, PSRC1, PTBP1, PTGES3, PTH2, PTMS, PTP4A1, PTPN1, PTPN12, PTPN2, PTPN23, PTPRE, PURB, PYROXD1, QKI, QTMAN, RAB10, RAB11A, RAB11B, RAB11FIP2, RAB12, RAB13, RAB14, RAB26, RAB27B, RAB29, RAB2A, RAB34, RAB3D, RAB3GAP2, RAB40AL, RAB4A, RAB7A, RACGAP1, RAD18, RAD21, RAD51AP1, RAP1B, RAP2C, RAPGEF2, RAPGEF6, RAPSN, RARG, RASL11A, RAVER1, RBAK, RBM12B, RBM14, RBM27, RBM33, RBM6, RBM7, RCAN1, RCHY1, RCN1, RCOR2, RCSD1, RCVRN, RDH11, RDM1, RDX, REEP6, RELA, REXO1, RFK, RGL3, RGP1, RGPD6, RGS11, RHCE, RHNO1, RHO, RHOBTB1, RHOD, RHOT1, RIMS3, RIOK1, RIOK2, RIOK3, RNASE7, RNASEH2B, RNASEH2C, RNASEK, RNF103, RNF113B, RNF125, RNF130, RNF139, RNF167, RNF170, RNF182, RNF24, RNF6, RNFT1, RNLS, RNPS1, ROCK1, RP2, RPAP1, RPAP3, RPF1, RPGRIP1L, RPIA, RPL11, RPL17, RPL21, RPL22, RPL23, RPL24, RPL26, RPL27, RPL27A, RPL3, RPL30, RPL37A, RPL39, RPL6, RPL9, RPP21, RPRD1A, RPRD1B, RPS12, RPS15, RPS18, RPS20, RPS23, RPS24, RPS27A, RPS29, RPS6KB1, RPS6KB2, RPS8, RPSA, RRM1, RRM2, RRM2B, RSL24D1, RSPH6A, RTBDN, RTCA, RTN3, RTTN, RUMY4, RUNX1, RUSC2, RWDD3, RWDD4, S100A10, S100A6, S100A8, S100A9, SACM1L, SAMD9L, SAMHD1, SAMM50, SAT2, SBF1, SBK1, SBK2, SC5D, SCAF1, SCAF11, SCARB1, SCARF2, SCFD1, SCGB1A1, SCLT1, SCOC, SCRN3, SCRT2, SCYL1, SCYL2, SDAD1, SDCBP, SDCCAG8, SDF2, SDHAF2, SDHD, SDK1, SDK2, SEC11A, SEC14L4, SEC22B, SEC24A, SEC24B, SEC61B, SEC61G, SEC62, SEH1L, SELENBP1, SEMA6A, SEMA6B, SENP3, SENP6, SERBP1, SERP1, SERPINB6, SERPINI1, SESTD1, SET, SETD1A, SETD7, SETDB2, SETMAR, SF3A2, SF3B4, SFN, SFPQ, SGCE, SH2D4B, SH3BP5, SH3GLB2, SHARPIN, SHISA6, SHISA7, SHTN1, SIDT2, SIK1, SIN3A, SIRPA, SIVA1, SKA2, SKAP2, SKIL, SKP1, SKP2, SLC10A2, SLC12A6, SLC15A1, SLC16A7, SLC17A4, SLC17A7, SLC22A12, SLC22A15, SLC22A23, SLC22A7, SLC25A16, SLC25A24, SLC25A3, SLC25A36, SLC25A37, SLC25A39, SLC25A45, SLC25A5, SLC26A1, SLC26A6, SLC27A1, SLC27A4, SLC27A5, SLC2A4, SLC2A4RG, SLC2A5, SLC2A6, SLC2A9, SLC30A6, SLC30A9, SLC31A2, SLC34A3, SLC35A2, SLC35E1, SLC35E3, SLC37A2, SLC37A4, SLC45A4, SLC46A3, SLC4A1, SLC4A5, SLC5A12, SLC5A2, SLC61A1, SLC6A12, SLC6A19, SLC9A2, SLC9D1, SLIRP, SLPI, SMAD4, SMAD5, SMARCA5, SMARCC2, SMC2, SMC3, SMC4, SMC5, SMCR8, SMG6, SMIM13, SMIM14, SMIM19, SMIM7, SMPD2, SMURF2, SMYD2, SNAPC1, SNAPC2, SNAPC3, SNCB, SNIP1, SNRK, SNRNP27, SNRNP48, SNRPB, SNRPC, SNRPD1, SNRPD3, SNRPE, SNRPF, SNTA1, SNX19, SNX24, SNX6, SOAT1, SOCS5, SOCS6, SON, SOX1, SOX17, SOX18, SOX21, SOX3, SOX8, SP110, SP5, SPAG7, SPAG9, SPAM1, SPAST, SPATA13, SPATA2L, SPCS2, SPEF1, SPEM1, SPEN, SPHK2, SPI1, SPIDR, SPINK7, SPMIP5, SPMIP8, SPPL2B, SPRR1A, SPRR2E, SPRTN, SPRYD7, SPSB3, SPSB4, SPTA1, SPTSSA, SPTY2D1, SQLE, SRD5A1, SRGAP2C, SRGAP3, SRI, SRP19, SRP54, SRP9, SRPK2, SRRM1, SRRM3, SRSF3, SRSF9, SSBP1, SSPN, SSR1, SSR2, SSR3, SSR4, SSU72, SSX2, ST6GAL2, ST6GALNAC6, ST8SIA2, STAC3, STARD3, STARD7, STAT4, STAU2, STEAP1, STK11, STK17A, STMN1, STRADB, STRAP, STRN4, STX8, STXBP3, STXBP5, SUB1, SUCLA2, SUCO, SULT1B1, SUMO3, SUPT16H, SUPT20H, SURF4, SUSD2, SYCE1L, SYCE2, SYCP2, SYF2, SYMPK, SYN1, SYNCRIP, SYNGAP1, SYNGR4, SYNPO, SYT3, SZRD1, TAB3, TACC1, TACC3, TACR2, TAF12, TAF1B, TAF1D, TAF5L, TAF6, TAF9, TALDO1, TAOK2, TAPBP, TAS1R1, TAS2R60, TATDN1, TBC1D10B, TBC1D22A, TBC1D22B, TBC1D24, TBCEL, TBL1Y, TBX1, TCF15, TCHP, TCIRG1, TCN1, TCP1, TDO2, TDRD10, TDRD3, TEAD3, TEKTIP1, TES, TESK1, TEX10, TEX13B, TEX264, TFAM, TFB1M, TFB2M, TFG, TFR2, TGFBI, TGFBRAP1, TH, THADA, THAP11, THEM5, THOC7, THUMPD1, THY1, TIAM1, TIMM17A, TIMM23, TIMM9, TIPIN, TIPRL, TKT, TLCD1, TLE3, TLK2, TLX2, TM2D3, TM7SF2, TM7SF3, TM9SF3, TMED2, TMED5, TMEFF2, TMEM106A, TMEM106B, TMEM126B, TMEM128, TMEM132A, TMEM145, TMEM151A, TMEM154, TMEM158, TMEM167A, TMEM175, TMEM177, TMEM191B, TMEM201, TMEM223, TMEM259, TMEM41A, TMEM59, TMEM63B, TMOD3, TMPRSS3, TMSB15A, TMSB4X, TMT1A, TMUB1, TMX3, TNFRSF10B, TNFRSF17, TNRC18, TOMM40L, TOMM5, TOMM6, TONSL, TOP2A, TOX3, TP63, TPSG1, TPT1, TRA2A, TRA2B, TRABD, TRABD2B, TRAK2, TRAM1, TRAPPC10, TRAPPC11, TRAPPC2, TRIM10, TRIM23, TRIM24, TRIM35, TRIM46, TRIM62, TRIO, TRIOBP, TRIP12, TRIP4, TRIQK, TRMT5, TRMT61B, TRUB1, TSHZ1, TSLIG2, TSLIG3C, TSNAX, TSPAN10, TSPO, TSPYL2, TTC27, TTC3, TTC33, TTF1, TUBA1B, TVP23B, TWF1, TXN, TXNDC17, TXNRD1, TYW2, UAP1L1, UBA2, UBC, UBE2D3, UBE2K, UBE2Q2, UBE2V2, UBE3B, UBLCP1, UBQLN2, UBR4, UBXN11, UBXN2A, UBXN2B, UBXN7, UCHL1, UCHL3, UCN2, UCP3, UFL1, UFM1, UGDH, UGP2, UHRF1, ULK1, UMOD, UNKL, UPF1, UPF2, UPF3B, UPK3A, UPRT, UQCRB, UQCRC2, UQCRH, URB2, USF2, USP1, USP15, USP6, USP7, UTF1, UTP15, UTP18, UTP3, UTS2R, VASN, VBP1, VCF1, VEZF1, VEZT, VGF, VGLL2, VGLL3, VPS13C, VPS26A, VPS37D, VPS4A, VRK1, VSIG2, VWA5B2, VWCE, WASF2, WBP4, WDFY3, WDR1, WDR12, WDR43, WDR44, WDR54, WDR82, WDR93, WDTC1, WFDC10B, WFDC5, WIZ, WNT4, WNT6, WTAP, XCR1, XPA, XPNPEP2, XRCC3, XRCC4, XRN1, XYLT2, YAF2, YBX1, YEATS2, YES1, YIF1A, YIPF1, YIPF5, YME1L1, YTHDC1, YTHDF1, YWHAB, YWHAG, ZBED1, ZBTB1, ZBTB14, ZBTB18, ZBTB35, ZBTB39, ZBTB41, ZBTB45, ZC3H14, ZC3H15, ZC3H18, ZC3H3, ZCCHC10, ZCCHC3, ZCRB1, ZDHHC12, ZDHHC2, ZDHHC4, ZDHHC5, ZDHHC8, ZFAND2A, ZFAND6, ZFHX3, ZFP41, ZFP69, ZFPM1, ZFPM2, ZFR, ZIC1, ZKSCAN2, ZMYM2, ZMYND11, ZNF106, ZNF121, ZNF134, ZNF146, ZNF148, ZNF189, ZNF205, ZNF227, ZNF254, ZNF277, ZNF280C, ZNF317, ZNF345, ZNF354A, ZNF358, ZNF362, ZNF385A, ZNF385D, ZNF418, ZNF426, ZNF430, ZNF446, ZNF451, ZNF467, ZNF493, ZNF506, ZNF518A, ZNF519, ZNF526, ZNF548, ZNF574, ZNF575, ZNF579, ZNF587, ZNF592, ZNF599, ZNF620, ZNF630, ZNF638, ZNF649, ZNF654, ZNF668, ZNF675, ZNF680, ZNF688, ZNF703, ZNF714, ZNF727, ZNF728, ZNF732, ZNF770, ZNF771, ZNF775, ZNF829, ZNF843, ZNF85, ZNG1B, ZNHIT2, ZPR1, ZSCAN10, ZSCAN5A, ZWINT
Column: mmc1.xlsx-meta_sig_genes_metap_gse49126_g-Unnamed_1
Caption: Supplementary Table S1

Genes (81): ABHD8, ACVR1B, ALG3, APOL4, ARHGAP1, ARPC1B, ARPC5, B3GNT7, BARD1, BCAM, BMP8B, CAMKK2, CCR2, CIC, CIZ1, COX15, CPTP, CREB3L4, CTSZ, CUL1, CYB5R3, DOK3, DUSP7, DVL3, EMC6, G6PD, GPR153, HAGH, HECTD3, HELZ2, HEMGN, ITPA, KCTD12, KMT2C, KRI1, LETM1, MBD6, MDK, MRPS23, N4BP1, NFE2, NOL8, NRROS, OGDH, OGFR, PEX10, PFKL, PGBD4, PNKD, PORCN, PRDX3, PRKACA, PTMS, RAB11B, RAB34, RAB7A, RCSD1, RNF167, RUSC2, SBF1, SHARPIN, SHISA7, SLC27A1, SLC37A2, SLC37A4, SMCR8, SPATA2L, SPPL2B, SSU72, STARD7, TFG, TMEM106A, TMEM63B, TRIM46, TRIM62, UAP1L1, UBXN11, USP7, VSIG2, ZDHHC5, ZNF467
Column: mmc3.xlsx-Sheet1-Unnamed_1
Caption: Supplementary Table S3

Genes (48): ACP1, AP4S1, BORA, CAMP, CCDC82, CCR3, CD3G, CDCA4, CENPH, CEP70, CHI3L1, CHRNE, CLEC7A, DBR1, DCP2, DDX21, FAM76B, FAM8A1, HNRNPH3, HSDL1, HSP90AA1, IDI1, LSG1, MCM9, METTL2A, MITD1, NMI, OTULIN, PDCD5, PHF11, PSMA1, RBM6, RCHY1, RNF103, RNF139, RPRD1A, SCRN3, SGCE, SLC45A4, TAF5L, THUMPD1, TM7SF3, TMEM201, TYW2, WTAP, ZBTB1, ZNF121, ZNF227
Column: mmc3.xlsx-Sheet1-Unnamed_3
Caption: Supplementary Table S3

Paper: PMC8327558
